Source: Rummagene, which extracts columns of genes from supplementary tables. Genes are given as human symbols even where the study used another organism, and not in the table's order.

Genes (6): CCR1 CCL3 CCL16 CCL23 CCL15 CCL14
Column: cancers-16-03246.nxml-Table_1-Protein

Genes (5): CCL8 CCL13 CCR2 CCL2 CCL7
Column: cancers-16-03246.nxml-Table_2-Protein

Paper: PMC11476337
